Paper: PMC3606915
Gene lists read by software from the paper's tables and supplementary files (Rummagene). Names were converted to human gene symbols, whatever the organism studied; row order is not kept.

Column: v1.xml-Table_4-Nearest_Gene_s
Genes (11): CDKAL1, GALNT2, HHEX, HNF1A, IGF2BP2, KCNJ11, KCTD10, MRAS, PPARG, TCF7L2, TRIB1
